Paper: PMC7893587
Gene lists read by software from the paper's tables and supplementary files (Rummagene). Names were converted to human gene symbols, whatever the organism studied; row order is not kept.

Column: ijbsv17p0527s2.xlsx-Sheet1-ESC_KOup
Caption: Supplementary document - differentially expressed gene list  Click here for additional data file
Genes (131): STXBP6, COL7A1, NETO2, MANEAL, HERC5, DAZ1, RNF144B, CBLN1, TUBB6, SHOC1, PCDHGA8, SLC6A15, COL14A1, TUBB3, HELLS, NKX1-2, MME, SLC27A4, ARRB1, NODAL, SCARF2, NPTXR, ABCG2, BAZ1A, MET, CRLF1, ECPAS, CPT1A, PITX2, HHLA1, SEPHS1, AKAP12, IQSEC2, PCSK9, SEMA6A, PDGFA, EPHX1, CTSF, TEX15, CDCP1, RASIP1, FAAH, SOX8, RNF187, CAV1, DPF1, GMIP, FERMT1, SP8, TFAP2C, IL6R, VCAN, FGF4, GDF3, UBE2O, MN1, ACTB, NBPF20, TTYH2, SFT2D2, IRF2BPL, RPRM, PDGFRA, ACTA1, SLC2A14, NPIPB13, TTC39C, ZNF878, FLNC, FBRSL1, GALNT9, EBF2, TBC1D23, VWCE, MMP25, ZNF697, BCOR, HPDL, SPRN, PNMA8B, TNFRSF8, TNFSF9, EMILIN1, SPTBN2, RFLNB, NEFH, SNX27, CLTC, ENPP1, THSD7B, DYSF, TTN, ALX1, PARM1, LRRC4, TACC1, ZIC1, RIPK4, EPHA2, SPON1, MAFA, NCAN, LAMC1, FN1, DAAM1, GRIA1, CAPN5, PCDHAC2, RBM19, IL17RD, CYFIP1, SPP1, MYSM1, COL1A1, H2BC12, ETV4, MRS2, LAMC2, SHISA9, LAMB1, ACE, RANBP2, ERICH5, MSC, NANOG, SKIL, FZD7, AMMECR1, PGM2L1, GCC2, ST14

Column: ijbsv17p0527s2.xlsx-Sheet1-D1_KOup
Caption: Supplementary document - differentially expressed gene list  Click here for additional data file
Genes (65): ABCC4, TRIM38, DOCK9, CLDN4, SESN3, MUC15, GRHL1, HPGD, MT2A, STRIT1, FAAH, GPR65, UGCG, MAGEH1, DIO3, H4C14, NDUFC2-KCTD14, HCK, KCNC3, CCSER1, STMN2, STOM, DLL1, MT1E, ADAMTS9, ESRP2, GPR157, HAPLN1, DAZ2, TBCA, ST14, S100A14, CSRP1, PCDH15, MT1X, AGMO, SLC7A2, SPINK1, PROS1, ABCC2, TANC2, DLX1, PCP4L1, KRT80, NECTIN4, CEBPA, C17orf107, CXCL14, PKP3, CCDC178, C14orf39, IQUB, SPNS2, HPDL, SYT7, ADM, SOX15, IGFBP3, TMEM54, EPAS1, TAS2R14, DLX4, C1orf115, GRHL2, DDIT4

Column: ijbsv17p0527s2.xlsx-Sheet1-D2_KOup
Caption: Supplementary document - differentially expressed gene list  Click here for additional data file
Genes (67): PGM2, HPDL, NCBP2AS2, MRPL18, LGALS1, H4C14, PON2, MX1, HERC5, MAGEH1, DIO3, MCCC1, LYZL6, TBCA, CYB5R1, MATR3, ST14, GLYATL2, NPIPB6, TSTD1, SLIRP, IMPA2, S100A14, MT2A, IFI6, DKK2, TCL1A, VTCN1, MDFI, SPATA17, TNFSF9, PLAAT3, PDCD2, CLDN4, NPIPA7, DNMT3L, TBC1D23, GHITM, CD53, SLC66A3, WARS1, ANKHD1-EIF4EBP3, CD70, ADM, VWA5B2, PRKACB, PCDHB5, HPGD, TMPRSS13, TWF1, HAPLN1, LAD1, EXOSC4, ANAPC4, C17orf107, A4GALT, FEZ2, ATP6V1C2, GRK5, NLRP7, LY75-CD302, UBE2Q2, GALNT4, S100A16, SAT1, TCP1, PI4K2B

Column: ijbsv17p0527s2.xlsx-Sheet1-ESC_KOdn
Caption: Supplementary document - differentially expressed gene list  Click here for additional data file
Genes (87): CUZD1, SOX3, IDO1, TNNT1, HLA-DRB1, CLYBL, CDH11, S100A16, HMGB2, CYP26A1, NTF3, ZIC5, CITED2, ADD3, NDUFB4, DPEP1, BUB1, CPXM1, IFITM2, LHPP, GRAMD2A, FGFR3, CDK1, CHCHD2, VIM, SMOC2, NCAPG, SELENOP, POU3F1, ZNF681, GCHFR, HLA-DQB1, CHD9, LMOD1, LOXL2, RAB25, MDFI, SERPINB1, PCLAF, ATP1A2, DDAH2, SMIM30, MFGE8, CLCNKB, PLA2G4C, MRPL23, CHD3, PSMG3, HEXD, PLCG2, LSM4, RNF130, OTX2, STC1, ZNF562, DISP1, IRX2, SCRN2, HIBADH, ADGRL4, BNIP3L, NME4, ANKRD7, RPA3, APLN, RMI2, SNX2, HAPLN3, BACC1, ZIC2, VKORC1, CAMK2N1, ZNF717, KDM2B, CYBA, HEPH, MAP3K13, P3H2, ZNF185, SOCS2, KCNQ2, NARF, SPIRE2, TMEM219, RPS4Y1, ASF1B, TMEM88

Column: ijbsv17p0527s2.xlsx-Sheet1-D1_KOdn
Caption: Supplementary document - differentially expressed gene list  Click here for additional data file
Genes (17): RPS4Y1, HAS3, ZFP36L2, UNC13A, INPP5F, EIF3CL, ZNF300, SP5, ZIC5, AP1S2, GLS, TXNRD2, ANKRD20A1, MNS1, ZNF681, SMARCA5, SFRP2

Column: ijbsv17p0527s2.xlsx-Sheet1-D2_KOdn
Caption: Supplementary document - differentially expressed gene list  Click here for additional data file
Genes (76): ANKHD1, PTPRS, GPR22, ZNF423, JAKMIP1, NKD1, IGF2BP1, RSPO3, MSN, ADGRL4, STIMATE-MUSTN1, GPR55, TK1, ZNF562, TOX3, EREG, EYA4, RAD21, EIF3CL, NDST3, CCDC39, DNM1, CEP126, ATP8B3, HIP1, VCAN, KCNJ13, TUBB, DDX17, CBX5, LRRC9, OR10A6, IGF1R, NOTUM, TAS2R30, CAPS2, ZCWPW2, PODXL, EBF3, HMGA2, LRRC4C, CPXM1, ZCCHC12, IGDCC4, PRKDC, UHRF1, GAPDH, PRTG, IGLON5, NCKAP1, CDX1, MAP6D1, TMEM232, CARNS1, FGD3, COL21A1, CALCRL, LRRC39, GALNTL6, PTAR1, LIN28A, LRRC7, COCH, SCG2, RAD50, COL2A1, MCC, FOXM1, SOX12, SP5, SLC1A2, B3GALT2, SBK1, CARD10, CFAP69, COL1A2
